Gene lists read by software from the paper's tables and supplementary files (Rummagene). Names were converted to human gene symbols, whatever the organism studied; row order is not kept.

Genes (8): RBPMS KRT18 FUS YTHDF2 CIRBP GNL3 RBMS3 YTHDC2
Column: OS-15-3015.nxml--RBPs
Caption: in the regulation of many fundamental cellular processes, such as proliferation, differentiation, and apoptosis. **1**  Functional characterization of RBPs in OA and IDDIn OAHuRTTPFUSYTHDF2YTHDC2KRT18GNL3CIRBPRBPMSRBMS3In IDD

Paper: PMC10694020
